Paper: PMC11008053
Gene lists read by software from the paper's tables and supplementary files (Rummagene). Names were converted to human gene symbols, whatever the organism studied; row order is not kept.

Column: 13073_2024_1327_MOESM2_ESM.xlsx-Table_S5-Unnamed_1
Genes (822): GPRC5A UBE2A KMT2A COL18A1 MUL1 CAB39 SERPINB6 RBBP8NL ALDH1A3 PTGES ARHGEF19 NT5DC2 AMOT MAP3K20 DOCK11 ALPP NCOA7 INHBB DCD PRKDC MCF2L RPS28 UBN2 ADGRL2 EYA2 CD47 OAS1 ELF5 CRYAB DUS4L EGR1 KIT SOX9 GALE PRR15L NAV2 TRIL NUCB2 TNFRSF21 PHLPP1 XRCC1 AMMECR1 UBR4 NECTIN4 GDF15 EIF4EBP1 XXYLT1 KPNA7 LAMC2 TET1 H3-3A SDCBP2 RASGEF1B PLGRKT PRR14L CSRNP1 ATP6V1G1 ANXA1 FAM110A GPRC5B ZNF185 NEURL1B SPAG7 CARD10 IFITM3 PDLIM2 NDUFB11 CCNYL1 HERPUD1 IGFL1 NR2C2AP ZNF880 PRSS23 KDM3A FRAT2 MIMS2 OLFML3 PTPRF USP34 NFIX DDX55 STX19 DDOST PSME1 COMMD10 TMT1A PHF14 DNER AAMP ANGPTL4 CRACR2B CAMK2N1 SLC39A1 MICB STK17A RASSF3 KRT80 SPDEF KRT75 COL13A1 LDLR ATF3 THRB MDK SLC27A5 NFU1 TTC3 UBR5 MAGOH PIP4K2C CD24 PGD KMO IDS MAGI3 BCL11A HSPA1A MFSD12 SLC2A1 TTC39B NDRG1 NBL1 NSUN2 CEACAM19 PSMD9 IRX6 TKFC TIMM17A TMED9 BCL6 SMYD3 SLPI SRPRB STAC2 CD82 COL1A1 SEC14L2 ERBB3 FXR1 HES1 SKIL DUSP6 PTGER4 AFAP1L1 NAA20 TMEM43 RNF126 TRIM16 BCAR3 SPRYD7 PHLDA1 ADGRF1 PHEX PREP CAVIN1 SCN1A AUTS2 ERCC6L2 NUDT1 MICALL2 ASH1L RGMA FARP1 ITPKB MT-CO1 PBX1 ACACB CIRBP TMSB15A PHF19 AOPEP KLK6 BPTF SBK1 DUSP14 ALCAM GOLT1A TENT5B WTIP MT-CYB GPS2 PLAAT3 CUEDC2 NFIB ATP6V1E1 TACSTD2 SFXN3 RBM4 NINJ1 DKK1 NEMP1 SORBS2 SLC20A1 DNAJC15 DCBLD1 AKAP12 LAMA4 STOM EFNB2 TBPL1 TLE1 B2M DUSP1 POLR1F FRS2 PDZK1IP1 GATA2 WWC1 GLB1L FBXO32 ZNF750 ITGB5 SYTL4 HMGA1 MVB12B NOP53 KAZN HILPDA ADAMTS5 ARTN ATP11C IFI6 RPL41 HNRNPA1 BCLAF3 STX3 PPP1R1B FOXO6 SKIDA1 RPS19BP1 PTCHD1 EVL AQP1 MCL1 REST NOTCH3 MAP4K2 CNFN TRIM38 CYRIB M6PR IFI27 SLC25A6 SH3TC2 FAM89A HSPA1B TMEM108 FKBP5 PARPBP MVP TBL2 VASH2 IFI44L GYG2 RERG ST3GAL4 EEA1 TMEM37 SERPINE2 ELAPOR1 MT-ND3 KIF15 LETMD1 TMEM183A CPEB4 ATP13A5 EGFR GRB10 EFS RAB18 MT-ND2 SREBF1 GBP1 CIB1 TPBG NIBAN2 TNS1 MT-ND5 SHTN1 GUCY1A1 HSPH1 IL17RC ZKSCAN8 FAM107A NPR3 LGALS3BP HPCAL1 NEO1 PDS5B TUBB6 L3HYPDH RARRES1 UPP1 IL17RE MAML2 HACD1 MAGED1 DDX41 SOWAHC GJB2 TMBIM1 ETV4 LYNX1 VPS13A EFNA5 DTX4 ANKRD30B DNAJB6 PLK3 ITGA3 RGL1 NETO2 KCTD2 NFIA FBXW7 MEX3A CD109 STC1 TMEM182 SLC26A6 PPP2R3B GADD45A RNF213 PYM1 ITGB4 AREG RIMS2 TRIP13 FRMD4B LXN ELL2 HKDC1 CYCS CST6 NABP1 MRPL49 YPEL2 TRIB2 RRM2 RIOK3 HMGA2 ID2 QSOX1 CELF2 TLR5 PEX11B PRDM1 LGALS9 STIM1 ALDH2 TMEM156 FZD5 LPP GYS1 GJB3 FASN ARHGAP29 MAFF ZNF586 NT5E C11orf68 ARPC3 EEF1E1 IFT122 TMEM185B CBX4 ZFP36L1 MGLL FOSL1 TRPS1 HSPE1 ZMYM2 MT-ATP6 GNG11 SLC10A3 C1GALT1 CPAMD8 NEU1 KLF6 KLF9 NREP NEXN ADCYAP1 MT-ND6 NPAS2 FZD2 LHPP TLE2 ASPHD1 SERPINH1 EPC2 ETV6 EPC1 L1CAM RHEB PITRM1 GTF2H5 IGFBP5 TRIB1 PAIP2B CD22 FXR2 EPHB6 SGK1 CCDC102A OLA1 EXD3 NCKAP5 IDH3A MUC15 SHFL ABLIM1 MAGI1 HCCS AARD CHMP2A MT-ND1 THBS1 EHF SELENBP1 TNIK GGT6 RAB25 DNAJA4 DDR1 CDC34 ADM5 CLDN3 TJP3 PLXND1 CLPTM1L LANCL2 ARID5B HELLS CCDC180 MT-CO3 S100A9 RAB6B INHBA AK6 PI3 GBE1 MAP3K13 IRS2 PITPNM3 PDE7A USP13 GFM1 SLCO2A1 ENC1 VPS13B FAAH2 CLSTN2 LTBP1 RASSF1 HMGN5 NQO2 FIBIN SELENOS KIF5C PADI3 CD44 ARHGEF12 AHNAK2 RNF187 SLC16A2 BIN2 MAP1B DDIT4 SEC61G BRD3 ZFP36 MOB3B CMTM7 TNFRSF12A RAC2 BAZ2B AKR1A1 IKZF2 ARHGEF1 RPL36AL HIGD1A EIF3J AZGP1 RPS27 MT-ND4 RIPK4 THSD4 CPM MICA PER1 PHLDA2 MYC ODF2L TAF5 KIF21B PLIN2 IFITM2 DCXR ARRDC3 OCEL1 DLG1 AK9 STC2 IP6K2 KMT2C HDAC9 BRINP2 SNRPD1 KLHL18 CLSTN3 VAMP2 MZF1 CDKN2D CCNB1IP1 NOL7 MED10 SELENOP EXTL2 COASY PIP4K2A CENPF CX3CL1 NEK6 SHANK2 TBL1X CRABP1 SLC61A1 TRNP1 FAM184A LINGO1 MT1E SFRP1 TAOK1 SNX27 KRT6B INTS1 SLC25A20 PALMD FSCN1 JARID2 PNRC1 XAGE2 DNMT3A LRRC42 TMEM150C TNRC6B SERTAD4 LASP1 EIF3L WT1 CLMB KPNA5 NLGN3 ITPR2 MX1 SLC52A2 CMPK2 SH3BGRL NRARP SPOP SPHK1 RALB SYDE2 GAMT MAP2K3 VEZF1 ATP6V0D2 VTCN1 DYSF EGFLAM UBA52 RHOBTB3 C12orf75 BCAR1 STXBP1 BOC TUBB2A SPATS2L CELSR2 ANXA3 VSTM2L TPD52L2 KIAA1217 CLIC1 THRA SHPRH KRT15 ASPM OXTR SLC35D1 TNFSF10 TIMP2 ABT1 RAB3B C5orf46 PLAAT4 SLC43A3 NR4A1 ID4 SYT7 DGKH CPT1A PC PFKFB3 SMOC1 SAMHD1 FAM222A SLC43A2 GOLT1B ZSCAN1 B4GALT7 UQCR10 H1-2 TSTD1 ABCC5 CCR2 PALM3 TCF7L2 PHGDH GLIPR2 SLC16A3 BHLHE40 PARP14 RPS11 LRATD1 RIN1 GOLGA7B BIRC6 MARCKS VGLL1 SLC18B1 THBS3 FOS IER5 REL ADIRF PTPN14 RNF144B RABGAP1 AMOTL2 KIAA2013 E2F2 AAMDC IRF2BP2 ITGB1BP1 CTBP1 SEMA6A ANXA6 ADNP CRB3 LOXL2 SNRPG SEMA3E GGT1 GTF2I BCAP29 ADM2 REV3L PPP1R1A MAL2 RBBP4 KCNK5 SLC1A1 NDRG2 CAPN2 BMP4 TTBK2 SYNE2 SAT1 UBE2L6 DNM3 QARS1 METTL5 ZC3H12A ASIC1 PRAG1 CEP350 IL6R COX17 GMCL1 MET ITPKC TRIM26 C1orf115 PIGW DZIP1 IGFBP2 SLC6A16 FURIN CD63 JUND RNF168 EEIG1 MYCBP2 CPA4 F3 IGSF9 CLEC7A LDHA LY6K RAD23A LAMB3 ADM MRPL33 HYI RETREG1 S100A8 TMEM198 CORO1C BMPR2 ALPK1 SCAMP5 C3 MPDU1 SYCP2 WNK3 AGPAT5 MIOS BNIP3 SLC25A25 PGAP6 RND3 TMEM45A RGS2 SARS1 PAX6 NDUFB6 AKR1C2 ST3GAL1 UBXN7 FOSB LIPG CDR2L ZFP28 CNTRL MACROD1 PGK1 PLEKHN1 MTLN SEC11C EDN1 TAF9B CCNL1 POPDC3 IRF2BPL CLYBL ITGB6 FAM13A CCL28 RC3H1 B4GALT5 MYLIP RAD21 MT-CO2 PDCD2 POGZ IER2 NR4A2 PXN IL22RA2 SLC30A1 PLAUR PLXDC2 RCAN1 GJC2 UBASH3B LPCAT1 CDC42BPA FOXN3 HMGXB4 HUWE1 PLCH1 DRAP1 KCTD11 PSMC3IP TAP2 JUNB GANAB ZNF580 SMARCA1 TM4SF1 CAV1 GMPR SPON2 PDCD4 KDM5B PADI1 ASAP3 CYP1A1 MYH14 S100A2 DGAT2 CCNQ BLTP1 EXT1 KLHL21 RHOV PYGB EMP1 TRIM29 FAM3C SELENOW PLP2 MT-ATP8 IL34 FRMD3 MPDZ ALDH3B2 ANK3 SH3BGRL2 TGFA COTL1 MYDGF MTCH2 KIAA0586 GARS1 CDC23 KCNN4 BBOX1 SMS NFKBIA

Column: 13073_2024_1327_MOESM2_ESM.xlsx-Table_S7-Supplementary_Table_07_Intersection_between_IGFBP2_modulated_genes_and_genes_up-regulated_in_the_dominant_clones_A_Ensamble_ID_B_Gene_Symbol; 13073_2024_1327_MOESM2_ESM.xlsx-Table_S7-Unnamed_1
Genes (86): BOC NQO2 IRX6 PTPN14 RERG MYDGF BBOX1 ITGB6 BCL11A MYCBP2 RNF168 VGLL1 ID4 LHPP CD82 EXD3 DLG1 SREBF1 HES1 RAB25 DDOST LYNX1 LAMA4 MIMS2 LY6K SERPINB6 LPP SLC39A1 GOLT1B ALCAM NINJ1 VTCN1 PBX1 SLPI RHOV MCF2L AAMP TET1 LRRC42 MAP3K20 HERPUD1 IRF2BPL EPC1 NFIA FOS SPOP NT5DC2 AMOT CLDN3 S100A9 MAP3K13 ALDH2 STOM AARD SELENOP NEU1 PDZK1IP1 PLAAT4 IER5 SEMA3E NCKAP5 ALDH3B2 SPDEF PI3 HMGXB4 FBXO32 LDLR ANK3 VEZF1 TRIM29 TMED9 XAGE2 LGALS3BP IL22RA2 MDK ENC1 IGFBP2 NFKBIA PPP1R1A AKR1A1 RNF187 RIPK4 PLXDC2 CIRBP MUC15 NPR3

Column: 13073_2024_1327_MOESM2_ESM.xlsx-Table_S11-Supplementary_Table_11_Permutation_Feature_Importance_PFI_analysis_A_Ensemble_ID_B_Average_PFI_score_C_Official_Gene_Symbol_D_Merker_gene_type; 13073_2024_1327_MOESM2_ESM.xlsx-Table_S11-Unnamed_2
Genes (201): CDCA8 TUBB FOSL1 RPL35A PPP1CA STAT3 C17orf58 CTCF POLR2H SIVA1 E2F3 PPP2R3B TYMS RPL12 ISG15 PSRC1 NEXN ARID1A SLC16A2 MARCKS LCN2 HSPB1 TUBB2A H3-3A PSD3 USP51 FAT2 AURKB DBI HLA-A PEG10 PDLIM1 CAD CCNA2 EGFR VOPP1 TACC3 ZNF48 INTS4 OAS1 HLA-B RBP1 BIRC5 POLR2E UBE2T ATP5MC3 NDUFB1 HMGN1 ACAD8 PDE5A LGALS1 NPC2 EBPL IGFBP4 PNRC2 ATP5PF MCRIP1 DNMT1 PSMB6 RCAN2 MRPL11 TPT1 KRT8 MIMS2 MIS18A DZIP1 TUBB4B TOP2A H2AC20 IGFBP2 DHCR7 PTRHD1 SNRPA1 ACBD6 IRX3 SIPA1L2 ZNF639 SMG7 NREP INPP4B SPDL1 EXT1 ANXA2 TCHH AP3S1 CBR1 MYOF IFI44 B2M PSMB1 RNASEH2C EFNB2 S100A9 DEPP1 MGP CITED4 DHRS3 OPA1 FUBP3 MALL CABLES1 HMGB3 SLC39A9 RCSD1 FLOT1 ATP5MJ KRT19 DEAF1 SAV1 MKI67 GPRC5A DEK ITGBL1 IGFBP3 SDHAF2 MRPL47 CAMK2N1 SNRNP70 EPHB2 SNX9 COL13A1 CHCHD2 SELENOP HRAS FSCN1 IFI27 PPP1R1A APRT F3 RRM2 KLK5 ATP5F1D MDM2 PPM1G LDHA CKAP2 ARPC1B MOXD1 SEC61G H3C4 SSNA1 KRT16 RCC1 BMPR1A MAP3K20 TRIL TPRG1 KRT18 MRPS34 TIAM1 MRPS5 LMNA SLC37A4 CDCA3 MGAT4A RHNO1 TIMCC ALYREF TBC1D1 KTN1 NT5E PADI2 NHERF2 ARL6IP4 NPR3 ACTL6A CST6 POP5 NEK10 VIM DYNLT1 NEK3 AP2M1 KRT23 MLF1 TMC5 HOXA10 HLA-C FLNA H1-3 RFESD TIPARP MRPL1 POLR2L IFI6 WDR20 IRS2 GULP1 MRPL12 AAMDC DSTN ATP6V0D2 MRPS7 RGS10 SNRPG GJB3 CAVIN1 S100P LGALS3 SWSAP1 KLHL13
